Paper: PMC8574195
Source: Rummagene, which extracts columns of genes from supplementary tables. Genes are given as human symbols even where the study used another organism, and not in the table's order.

Column: turkjbio-45-599.nxml--DatasetSurvival_genes
Caption: HCC survival genes and Pearson’s correlation scores for GSATII. Significant survival genes were obtained from GEPIA webtool [50]CDC20CHEK1GARS1GPSM2KIF2CNUP37PES1PIGUUBE2SUCK2XPO5
Genes (11): CDC20, CHEK1, GARS1, GPSM2, KIF2C, NUP37, PES1, PIGU, UBE2S, UCK2, XPO5
